Gene lists read by software from the paper's tables and supplementary files (Rummagene). Names were converted to human gene symbols, whatever the organism studied; row order is not kept.

Genes (28): ARHGAP15, BHLHE22, CFH, CLIC2, CYYR1, DNAAF5, ELMO1, FGL2, FLI1, HACD4, HEMK2, IFFO1, IGF1, JAM2, KIAA2013, LRRC8C, MDFIC, MEOX1, P2RX7, SCAF4, SLC9A9, ST7L, STX11, TEK, TM6SF1, TMSB15B, TXLNB, ZEB2
Column: 13062_2025_666_MOESM8_ESM.xlsx-Foglio1-Gene_name

Genes (49): BDNF, CCL1, CCL13, CCL17, CCL2, CCL22, CCL23, CCL4, CCL5, CCL7, CCL8, CX3CL1, CXCL10, CXCL13, CXCL5, CXCL8, CXCL9, EGF, FGF4, FGF6, FGF7, FGF9, GDNF, HGF, IGFBP1, IGFBP3, IGFBP4, IL10, IL13, IL15, IL2, IL3, IL4, IL5, IL6, IL7, KITLG, LIF, MIF, NTF3, NTF4, OSM, PGF, PPBP, SPP1, TIMP1, TNFRSF11B, TNFSF13, TPO
Column: 13062_2025_666_MOESM11_ESM.xlsx-THP-1_M0-Unnamed_1

Paper: PMC12282021
